Paper: PMC11051665
Source: Rummagene, which extracts columns of genes from supplementary tables. Genes are given as human symbols even where the study used another organism, and not in the table's order.

Column: sciadv.adj6814_sm.pdf-1-Unnamed_1
Genes (24): C1S, SELL, C4B, HP, PRG4, CRTAC1, HPX, HRG, C4BPB, FN1, RBP4, FBLN1, APOE, C1R, PF4, SERPINF2, COMP, APOB, SERPINA10, ACTG1, HABP2, C5, EFEMP1, VTN
